Source: Rummagene, which extracts columns of genes from supplementary tables. Genes are given as human symbols even where the study used another organism, and not in the table's order.

Genes (1306): AAMDC, ABCA1, ABCA3, ABCA7, ABCF2, ABCF2-H2BK1, ABHD4, ABTB1, ACAD10, ACAT2, ACBD4, ACP6, ACSF2, ACSL5, ACSS2, ACTL6A, ACTR3B, ACVRL1, ADA2, ADAMTS1, ADAMTS10, ADAMTS13, ADD1, ADGRB1, ADGRE5, ADGRG5, ADGRL1, ADPRH, ADRB2, ADSL, AEN, AGAP2, AGMAT, AGPAT4, AGRN, AHCY, AHNAK, AHNAK2, AIMP1, AK4, AK6, AKAP1, AKAP13, ALDH18A1, ALDH1A1, ALDH1B1, ALDH2, ALDH3B1, ALOX5, AMDHD1, ANAPC13, ANG, ANKLE1, ANKRD29, ANO10, ANO8, ANP32A, ANPEP, ANXA1, ANXA2, ANXA4, ANXA5, ANXA6, ANXA8, ANXA8L1, AP1G2, APOBEC3C, APOBR, APOL3, APOO, ARHGAP25, ARHGAP27, ARHGAP30, ARHGAP31, ARHGEF10L, ARHGEF3, ARHGEF40, ARHGEF9, ARL8A, ARSD, ART3, ASCC3, ASIC1, ASPNAT, ATAD3A, ATAD3B, ATF6B, ATOSA, ATOSB, ATP2B4, ATP8B3, AZIN2, B3GALT4, BAG2, BBC3, BBS2, BCAS2, BCCIP, BEND3, BLMH, BLNK, BMF, BMS1, BOLA2-SMG1P6, BOLA3, BOP1, BRIX1, BTD, BTG3, BTN3A1, BZW2, C11orf21, C11orf68, C12orf43, C12orf75, C12orf76, C16orf54, C1QBP, C1RL, C1orf21, C1orf54, C2orf68, C2orf81, C8orf33, C9orf40, CA2, CA5B, CACFD1, CACYBP, CALCOCO1, CALHM2, CAMK2N2, CAMLG, CAMP, CAPG, CAPN1, CAPN2, CAPN9, CAPS, CARM1, CASP10, CASP6, CAVIN3, CBARP, CBS, CBX7, CCDC102B, CCDC146, CCDC149, CCDC191, CCDC24, CCDC28A, CCDC59, CCDC69, CCDC86, CCDC92, CCDC97, CCDC9B, CCNA1, CCNB1IP1, CCND1, CCNDBP1, CCNE1, CCT2, CCT3, CCT4, CCT5, CCT6A, CCT7, CCT8, CD244, CD37, CD44, CD53, CD70, CD72, CD82, CD9, CDC25A, CDC25C, CDC42EP1, CDC42EP3, CDC42EP4, CDC45, CDC6, CDCA4, CDCA7L, CDK4, CDK5R2, CDKL3, CDKN2D, CEBPB, CELSR3, CENPV, CEP63, CEP83, CERS1, CFD, CFP, CHAC2, CHCHD3, CHCHD4, CHERP, CHRNA5, CHRNB1, CHST10, CHST11, CIAO1, CIAPIN1, CIBAR1, CIMAP1B, CKAP4, CLDN23, CLEC3B, CLN6, CLSTN1, CLSTN3, CLUH, CMSS1, CNBP, CNPPD1, CNPY4, CNTRL, COL6A2, COL9A3, COPS3, COPS4, COQ3, CPAMD8, CPQ, CRACR2A, CRAT, CREB3L4, CRIP1, CRIP2, CRISPLD2, CRYBG1, CRYZL1, CSE1L, CSF2RA, CSF3R, CSNK2B, CSPG5, CSTF2, CTC1, CTDSP1, CTNNA1, CTPS1, CTSB, CTSC, CTSH, CTU2, CUL7, CX3CR1, CXCL1, CXCL11, CXCL8, CXCR4, CYB5D1, CYCS, CYRIA, CYTH1, DAAM1, DAPP1, DBNDD1, DCAF13, DCTD, DCTN2, DCUN1D5, DDAH2, DDN, DDX1, DDX18, DDX31, DDX39B, DDX47, DDX55, DENND5A, DEPDC5, DES, DESI1, DFFA, DGCR8, DHODH, DHRS1, DHRS7, DHX30, DHX37, DHX9, DIAPH1, DKC1, DLL4, DLX1, DNAAF5, DNAH14, DNAJA1, DNAJA3, DNAJA4, DNAJB1, DNAJB6, DNAJC11, DNAJC13, DNAJC2, DNAJC25, DNASE1, DNASE1L1, DNASE2, DOCK11, DORIP1, DOT1L, DPH2, DPYSL3, DPYSL4, DST, DTWD1, DTX4, DUSP10, DUSP14, DUSP18, DUSP2, DUSP9, E2F4, E2F5, EARS2, EBNA1BP2, EEF1AKMT4, EEF1E1, EEF2KMT, EFCAB11, EFHC1, EGR1, EGR4, EI24, EIF1AD, EIF2B3, EIF2S1, EIF3J, EIF4H, EIF5A, ELAC2, ELL3, ELOA, EMC1, EMP1, EMP3, ENG, ENHO, ENOPH1, EOMES, EPOP, EPOR, EPS8L2, ERG28, ERGIC1, ERH, ERMAP, ESF1, ESRP1, ETF1, ETV4, EVI2A, EVI2B, EXOSC2, EXOSC3, EXOSC9, EZR, F11R, FABP5, FAM20C, FAM216A, FAM219B, FAM222A, FAM228B, FAM43A, FAM86B1, FAM89A, FARSA, FARSB, FBRSL1, FBXL2, FBXO24, FBXO25, FCER1G, FCHSD1, FDFT1, FEM1A, FERMT1, FFAR4, FGD2, FGD3, FGFR4, FGFRL1, FIG4, FKBP1B, FKBP4, FLOT1, FLOT2, FLRT2, FMNL1, FOS, FOXO4, FSAF1, FUT4, FXN, FXYD6, FZD2, G0S2, GABARAPL1, GABPB1, GAL, GAS6, GATAD2A, GBGT1, GBP3, GCA, GCSH, GEMIN4, GEMIN5, GFI1, GFM1, GFM2, GGPS1, GINS3, GLIPR1, GLRX, GLRX2, GM2A, GNAI2, GNG7, GNL3, GOLGB1, GOSR2, GOT2, GPA33, GPATCH4, GPBAR1, GPC1, GPN3, GPR132, GPR153, GPR3, GPR85, GRN, GRPEL1, GRWD1, GSN, GSPT1, GSTM4, GSTT2, GTF2A2, GTF2F2, GTF2H2, GTPBP2, GTPBP4, GZF1, H1-0, H2AC11, H2AC6, H2AZ1, H2BC21, HAT1, HCFC2, HCK, HDAC11, HDAC5, HDAC6, HECTD3, HEXIM1, HINFP, HIVEP3, HMBS, HMGCL, HNRNPAB, HNRNPD, HNRNPDL, HNRNPU, HOXB13, HS1BP3, HSBP1, HSD11B1, HSD17B7, HSD3B7, HSP90AA1, HSP90AB1, HSPA14, HSPA4, HSPA4L, HSPA5, HSPA8, HSPA9, HSPD1, HSPE1, HSPH1, HYAL2, HYOU1, IARS1, ICA1, IDH3A, IDNK, IER5, IFRD2, IFT57, IGFLR1, IGSF10, IL10RA, IL10RB, IL15RA, IL18, IL3RA, IL7R, ILF3, IMP4, ING4, INPP5K, IPO11, IPO4, IPPK, IQCN, IQGAP1, IQGAP3, IQSEC1, IQSEC2, IRAG2, IRF5, IRF8, IRX5, ISG20L2, ISOC1, ITGA5, ITGA7, ITGAM, ITGB7, ITPRIPL1, IVNS1ABP, JAZF1, JHY, JMJD4, JUN, JUND, KASH5, KATNAL1, KATNB1, KAZN, KCNG1, KCNK5, KCNMB1, KCTD11, KCTD15, KCTD2, KCTD21, KCTD7, KIAA0040, KIAA0408, KIF3C, KIFAP3, KLC1, KLC4, KLF15, KLF2, KLF6, KLHDC2, KLHL21, KLHL29, KLHL3, KLHL30, KLK1, KMO, KNOP1, KPNB1, L3HYPDH, L3MBTL2, LAMB3, LAP3, LAPTM4A, LARS1, LAS1L, LBX2, LDHA, LDLR, LETM1, LGALS1, LGALS3, LHX6, LILRA2, LILRB4, LIMA1, LIMS2, LIX1L, LMNA, LOC102724159, LOC102724428, LOC112694756, LOC128706666, LPL, LRR1, LRRC14, LRRC25, LRRC28, LRRC37A3, LRRC4, LRRC59, LRRK2, LRSAM1, LRWD1, LSG1, LSM12, LTC4S, LTK, LTV1, LYAR, LYRM9, LYSMD2, MADD, MAGED2, MAGEF1, MAK16, MANBA, MAP1LC3B, MAP2K6, MAP4, MAP4K1, MAP7D3, MAPK3, MAPT, MARCHF2, MARCHF9, MARCKSL1, MAT2A, MCEMP1, MCM10, MCUB, MED27, MEFV, METAP2, METTL21A, METTL2A, MEX3A, MFNG, MFSD2A, MFSD6, MGST3, MICA, MIEF2, MILR1, MINDY1, MIX23, MKRN1, MLX, MMP2, MPHOSPH10, MPHOSPH6, MROH1, MRPL19, MRPL3, MRPL50, MRPS30, MRPS35, MRRF, MRTO4, MS4A4A, MS4A6A, MST1, MSTO1, MTERF3, MTHFD1L, MTMR11, MTSS2, MUC1, MVK, MVP, MXD3, MXD4, MYBBP1A, MYC, MYCBP, MYO15B, MYO18A, MYO1C, MYO1F, MYO1G, MYOF, N4BP2L1, NAA20, NAA80, NAB2, NAE1, NAF1, NAGK, NAGS, NAPSA, NAT10, NBPF15, NCBP2, NCDN, NCOA6, NCS1, NDOR1, NDUFAF4, NEFH, NEIL1, NEIL2, NEK8, NEU1, NFE2, NHSL2, NHSL3, NIF3L1, NIFK, NINJ2, NIP7, NIPAL3, NKG7, NKIRAS1, NKRF, NLE1, NLRP1, NLRP12, NME1, NMRK1, NOC2L, NOL10, NOL11, NOL6, NOLC1, NOP14, NOP16, NOP2, NOP58, NOTCH2NLA, NOXA1, NPAS1, NPC1, NPC2, NPM1, NPM3, NRARP, NRBP2, NRN1, NSA2, NSMF, NSUN2, NTAN1, NUCLEOLIN, NUDCD2, NUDT15, NUDT19, NUFIP1, NUMA1, NUP35, NUP62, NUP98, ODC1, OLIG2, OPN3, OPTN, ORAI3, ORC5, ORC6, OSTF1, OTUD1, OXNAD1, P2RX1, P2RX4, P2RY6, P4HA2, PA2G4, PACS1, PACS2, PAICS, PAK1IP1, PAN2, PANK4, PAQR8, PARD6A, PATL2, PAX8, PBX1, PBXIP1, PCID2, PCOLCE2, PDAP1, PDCD2L, PDCD4, PDE1B, PDE4DIP, PDIA4, PDIA6, PDK2, PDSS1, PDXP, PDZD7, PECAM1, PFAS, PFKFB3, PFKM, PGAM5, PGPEP1, PHF5A, PID1, PIGV, PIGW, PIGZ, PIK3IP1, PIK3R5, PILRA, PIM1, PIM2, PINK1, PINX1, PISD, PKDCC, PLA2G6, PLAAT3, PLAU, PLCB2, PLCD1, PLD1, PLD3, PLD4, PLD6, PLEC, PLEKHO2, PLP2, PLPP1, PLSCR3, PLXNB3, PMM2, PMPCA, PNO1, PNPO, PNPT1, PODXL2, POLD4, POLDIP2, POLE3, POLR1B, POLR1E, POLR1G, POLR2C, POLR3D, POLR3F, POLR3G, POLR3GL, POLR3H, POLR3K, POP1, POU2F2, POU4F2, POU6F1, PPA1, PPARD, PPARG, PPID, PPIF, PPIL1, PPM1F, PPM1N, PPME1, PPP1R15A, PPP1R21, PPP2R2A, PPT2, PRAM1, PRCP, PREP, PRMT1, PRMT2, PRMT3, PROCA1, PROCR, PRPF19, PRPF4, PRPS1, PRRT1, PRSS16, PSAP, PSMA3, PSMC3IP, PSMC6, PSMD11, PSMD14, PSMD3, PSMD6, PSMD7, PSME3, PSMG1, PTBP1, PTDSS1, PTGDS, PTGER4, PTK6, PTPN18, PTPN7, PTPRA, PTPRN2, PTPRO, PTS, PUM3, PUS7, PVR, PWP1, PWP2, PXN, PYCR1, PYCR3, QSOX2, RAB37, RAB3A, RAB4B, RAB5B, RABAC1, RABGGTB, RABIF, RAE1, RAET1G, RAP1GAP2, RARS1, RASA4B, RASGRP4, RASL10B, RASL11A, RASSF7, RBM28, RBMX, RCC1, RCC2, RCL1, REPIN1, RETREG2, RETREG3, RETSAT, REXO4, RFT1, RGS16, RHEBL1, RHOA, RHOB, RHOC, RIN3, RINL, RIOK1, RIOK2, RIOX1, RIOX2, RIPK1, RIPK3, RIPOR2, RMDN1, RMDN3, RMI2, RNASE4, RNASEH1, RNF122, RNF145, RNF19B, RNH1, ROGDI, RPF1, RPF2, RPIA, RPL7L1, RPP40, RPS17, RPUSD4, RRAS, RRP1, RRP15, RRP1B, RRP7A, RRP9, RRS1, RSL1D1, RSL24D1, RSRP1, RTN2, RTN4R, RUVBL1, RWDD2A, RWDD4, RXRB, S100A10, S100A4, S100A6, SAMHD1, SAPCD2, SBDS, SCAMP5, SCAPER, SCFD2, SCIMP, SCLY, SCML2, SCO1, SCPEP1, SDC1, SDHAF3, SDS, SEC23B, SELPLG, SEMA4A, SEMA4B, SERBP1, SERINC2, SERPINB1, SERPINH1, SET, SETD3, SETD6, SF3A3, SFTPD, SFXN3, SGK3, SH2D3C, SH2D4A, SH3BP5, SH3BP5L, SH3GLB1, SHISA4, SIAE, SIGMAR1, SIRPB2, SIRT2, SIRT5, SLA, SLBP, SLC10A4, SLC12A3, SLC12A9, SLC16A13, SLC16A5, SLC19A1, SLC1A4, SLC20A1, SLC25A17, SLC25A22, SLC25A33, SLC25A5, SLC27A2, SLC29A1, SLC2A1, SLC2A3, SLC2A6, SLC35D2, SLC35D3, SLC38A5, SLC41A1, SLC41A3, SLC43A3, SLC46A1, SLC5A6, SLC66A3, SLC67A1, SLC68A1, SLC6A8, SLC7A5, SLC7A7, SLC8B1, SLC9D1, SLCO4A1, SLFN5, SMG5, SMIM14, SMN1, SMO, SNAPC5, SNN, SNRPB2, SNRPE, SNX15, SNX33, SORD, SPACA9, SPIB, SPRY4, SPSB3, SRD5A1, SRF, SRPK3, SRPRA, SRPRB, SRSF2, SRSF3, SRSF6, SRSF7, SRXN1, SSB, SSBP2, SSBP3, SSRP1, ST6GALNAC4, STAC3, STAG3, STAMBPL1, STAT5A, STEAP3, STIP1, STK10, STK17A, STK38, STON1, STX2, SUMO3, SUN2, SUPT16H, SURF4, SUSD1, SYF2, SYNC, SYNE1, SYNGR3, SYT11, SYT17, TAF9, TAP2, TBC1D17, TBCC, TBX19, TCERG1, TCOF1, TCP1, TCTA, TEPSIN, TERT, TEX10, TEX30, TFAP4, TFB2M, TGFB1I1, THBS3, TICAM2, TIMCC, TIMM17A, TIMM21, TIMM23, TIMM8A, TIMP2, TIPE1, TIPIN, TK2, TLCD3A, TMA16, TMBIM1, TMEM106A, TMEM107, TMEM120B, TMEM126B, TMEM14A, TMEM177, TMEM191B, TMEM191C, TMEM201, TMEM44, TMEM53, TMEM59, TMEM62, TMEM63B, TMEM70, TMEM80, TMT1A, TMUB2, TMX2, TNFRSF12A, TNFSF10, TNFSF12, TNFSF13, TNFSF9, TOE1, TOMM22, TOMM34, TOMM40, TOMM5, TONSL, TP53I11, TP53I3, TP53INP1, TP53INP2, TP53RK, TPD52L2, TPP1, TPRG1L, TPRKB, TRAF3, TRAF4, TRAP1, TRIB1, TRIM13, TRIM34, TRIM38, TRIM65, TRIM69, TRIM9, TRIOBP, TRIP13, TRIP4, TRIT1, TRMT10C, TRMT6, TRPM4, TSC22D3, TSEN2, TSPAN14, TSPAN3, TSPAN32, TSR1, TTC38, TTC4, TTC7A, TTI1, TTLL1, TTLL12, TTLL3, TUBA1A, TUBA8, TUBB2A, TUBG1, TWNK, TXNDC5, TXNIP, TYW3, U2AF1, U2AF2, UACA, UBALD2, UBE2V2, UBIAD1, UBQLN4, UBTF, UBXN8, UCP2, ULBP2, UNC5B, UNG, URB2, URI1, USP10, USP2, USP39, USP40, UTP11, UTP14A, UTP15, UXS1, VAT1, VDAC1, VGLL4, VIM, VMAC, VPS35L, VPS39, VPS8, VPS9D1, VRK3, WASHC2C, WASHC3, WBP1L, WDR12, WDR19, WDR4, WDR43, WDR45B, WDR5, WDR73, WDR75, WDR77, WDTC1, WIPI1, WNK2, WNT10B, WT1, XBP1, XPO5, XRCC3, XRCC5, YARS1, YIPF3, YPEL1, YPEL3, YPEL5, YRDC, YTHDF1, YWHAE, YWHAH, ZBTB2, ZBTB22, ZBTB9, ZC3H15, ZCCHC17, ZCWPW1, ZDHHC3, ZER1, ZFYVE1, ZNF202, ZNF277, ZNF33B, ZNF385A, ZNF467, ZNF487, ZNF575, ZNF584, ZNF621, ZNF763, ZNF836, ZNF846, ZNF862, ZNG1B, ZSCAN5A
Column: BNEO_NEO-2026-001080R1-mmc3.xlsx-AML3_PITvs_PITandGGPP-SYMBOL

Genes (126): ACAT2, ACLY, ACTG1, AHNAK, ANXA1, ANXA2, ANXA5, ANXA6, ANXA7, ARL4A, BBC3, BIN2, BMP8B, CALHM2, CAPN2, CCNA1, CCND3, CDC16, CDK2AP2, CDKN1A, CERK, CHI3L1, CLEC11A, CSTB, CTSB, CTSH, CYP51A1, DES, DHCR24, DHCR7, DIAPH1, DPYSL2, EBP, EMP3, ERG28, EZR, FASN, FDFT1, FDPS, FMNL1, FUBP1, GBGT1, GCSH, GLO1, GMNN, HMGCR, HMGCS1, HNRNPA1L3, HNRNPM, HSD17B7, IDH1, IDI1, IGFBP4, IL3RA, ILF3, INSIG1, INTS8, IRX3, JUND, KLF2, KLF6, LGALS3, LILRB4, LMNA, LSS, MBNL1, MCEMP1, MMAB, MSMO1, MSN, MTMR11, MTSS2, MUC1, MVD, MVK, NECTIN2, NFE2, NFIX, NSDHL, OPN3, PABPC4, PECAM1, PIM1, PLP2, PLXND1, PPARD, PRMT2, PXN, RAB33A, RASGRP2, RHOA, RHOB, RIPOR2, S100A10, S100A11, S100A4, S100A6, S100P, SAMD9L, SC5D, SEL1L3, SF1, SH3BP5, SLC25A24, SLC50A1, SNN, SPATC1L, SPON2, SQLE, STARD4, STX3, TAGLN2, TCTA, TFRC, TM7SF2, TMBIM1, TMSB10, TNNT1, TRIM58, TRNAU1AP, TSC22D3, TUBA1A, TUBB3, VIM, WNT7B, YWHAH
Column: BNEO_NEO-2026-001080R1-mmc3.xlsx-MOLM14_PITvs_VEH-ensembl_gene_id

Genes (128): ACAT2, ACLY, ACTG1, AHNAK, ANXA1, ANXA2, ANXA5, ANXA6, ANXA7, ARL4A, BBC3, BIN2, BMP8B, CALHM2, CAPN2, CCNA1, CCND3, CDC16, CDK2AP2, CDKN1A, CERK, CHI3L1, CLEC11A, CSTB, CTSB, CTSH, CYP51A1, DES, DHCR24, DHCR7, DIAPH1, DPYSL2, EBP, EMP3, ERG28, EZR, FASN, FDFT1, FDPS, FMNL1, FUBP1, GBGT1, GCSH, GLO1, GMNN, HMGCR, HMGCS1, HNRNPA1L3, HNRNPM, HSD17B7, IDH1, IDI1, IGFBP4, IL3RA, ILF3, INSIG1, INTS8, IRX3, JUND, KLF2, KLF6, LGALS3, LILRB4, LMNA, LSS, MBNL1, MCEMP1, MMAB, MSMO1, MSN, MTMR11, MTSS2, MUC1, MVD, MVK, NECTIN2, NFE2, NFIX, NSDHL, OPN3, PABPC4, PECAM1, PIM1, PLP2, PLXND1, PPARD, PRMT2, PRPF8, PXN, RAB33A, RASGRP2, RHOA, RHOB, RIPOR2, RNH1, S100A10, S100A11, S100A4, S100A6, S100P, SAMD9L, SC5D, SEL1L3, SF1, SH3BP5, SLC25A24, SLC50A1, SNN, SPATC1L, SPON2, SQLE, STARD4, STX3, TAGLN2, TCTA, TFRC, TM7SF2, TMBIM1, TMSB10, TNNT1, TRIM58, TRNAU1AP, TSC22D3, TUBA1A, TUBB3, VIM, WNT7B, YWHAH
Column: BNEO_NEO-2026-001080R1-mmc3.xlsx-MOLM14_PITvs_VEH-SYMBOL

Genes (17): ACAT2, BST2, CD38, CRADD, DAXX, F3, FDFT1, HMGCR, LTC4S, MOSPD2, MSMO1, MSN, SPON2, SQLE, TM7SF2, ZDHHC6, ZNF789
Column: BNEO_NEO-2026-001080R1-mmc3.xlsx-MOLM14_PITandGGPPvs_VEH-ensembl_gene_id; BNEO_NEO-2026-001080R1-mmc3.xlsx-MOLM14_PITandGGPPvs_VEH-SYMBOL

Genes (118): ACLY, ACTG1, AHNAK, ANXA1, ANXA2, ANXA5, ANXA6, ANXA7, ARL4A, BBC3, BIN2, BMP8B, CALHM2, CAPN2, CCNA1, CCND3, CDC16, CDK2AP2, CDKN1A, CERK, CHI3L1, CLEC11A, CSTB, CTSB, CTSH, CYP51A1, DES, DHCR24, DHCR7, DIAPH1, DPYSL2, EBP, EMP3, ERG28, EZR, FASN, FDPS, FMNL1, FUBP1, GBGT1, GCSH, GLO1, GMNN, HMGCS1, HNRNPA1L3, HNRNPM, HSD17B7, IDH1, IDI1, IGFBP4, IL3RA, ILF3, INSIG1, INTS8, IRX3, JUND, KLF2, KLF6, LGALS3, LILRB4, LMNA, LSS, MBNL1, MCEMP1, MMAB, MTMR11, MTSS2, MUC1, MVD, MVK, NECTIN2, NFE2, NFIX, NSDHL, OPN3, PABPC4, PECAM1, PIM1, PLP2, PLXND1, PPARD, PRMT2, PXN, RAB33A, RASGRP2, RHOA, RHOB, RIPOR2, S100A10, S100A11, S100A4, S100A6, S100P, SAMD9L, SC5D, SEL1L3, SF1, SH3BP5, SLC25A24, SLC50A1, SNN, SPATC1L, STARD4, STX3, TAGLN2, TCTA, TFRC, TMBIM1, TMSB10, TNNT1, TRIM58, TRNAU1AP, TSC22D3, TUBA1A, TUBB3, VIM, WNT7B, YWHAH
Column: BNEO_NEO-2026-001080R1-mmc3.xlsx-MOLM14_PITvs_PITandGGPP-ensembl_gene_id

Genes (120): ACLY, ACTG1, AHNAK, ANXA1, ANXA2, ANXA5, ANXA6, ANXA7, ARL4A, BBC3, BIN2, BMP8B, CALHM2, CAPN2, CCNA1, CCND3, CDC16, CDK2AP2, CDKN1A, CERK, CHI3L1, CLEC11A, CSTB, CTSB, CTSH, CYP51A1, DES, DHCR24, DHCR7, DIAPH1, DPYSL2, EBP, EMP3, ERG28, EZR, FASN, FDPS, FMNL1, FUBP1, GBGT1, GCSH, GLO1, GMNN, HMGCS1, HNRNPA1L3, HNRNPM, HSD17B7, IDH1, IDI1, IGFBP4, IL3RA, ILF3, INSIG1, INTS8, IRX3, JUND, KLF2, KLF6, LGALS3, LILRB4, LMNA, LSS, MBNL1, MCEMP1, MMAB, MTMR11, MTSS2, MUC1, MVD, MVK, NECTIN2, NFE2, NFIX, NSDHL, OPN3, PABPC4, PECAM1, PIM1, PLP2, PLXND1, PPARD, PRMT2, PRPF8, PXN, RAB33A, RASGRP2, RHOA, RHOB, RIPOR2, RNH1, S100A10, S100A11, S100A4, S100A6, S100P, SAMD9L, SC5D, SEL1L3, SF1, SH3BP5, SLC25A24, SLC50A1, SNN, SPATC1L, STARD4, STX3, TAGLN2, TCTA, TFRC, TMBIM1, TMSB10, TNNT1, TRIM58, TRNAU1AP, TSC22D3, TUBA1A, TUBB3, VIM, WNT7B, YWHAH
Column: BNEO_NEO-2026-001080R1-mmc3.xlsx-MOLM14_PITvs_PITandGGPP-SYMBOL

Paper: PMC13676112 (part 4 of 4)
